Gene lists read by software from the paper's tables and supplementary files (Rummagene). Names were converted to human gene symbols, whatever the organism studied; row order is not kept.

Genes (19): CARD9, EBF1, EP300, GPR35, HNF4A, IFIH1, IKZF1, IL23R, IL2RA, INPP5E, JAK2, LRRK2, NFKB1, NOD2, PRDM1, PTPN22, SLC22A5, SMAD3, TYK2
Column: v1.xml-Table_1-Unnamed_0

Paper: PMC9957882
